Gene lists read by software from the paper's tables and supplementary files (Rummagene). Names were converted to human gene symbols, whatever the organism studied; row order is not kept.

Genes (774): ABCA8, ABCF1, ACTB, ACTR3B, ACVR1B, ACVR1C, ACVRL1, ADAM12, ADCY9, ADD1, ADM, AGR2, AGT, AGTR1, AKT3, ALDH1A1, ALDOA, ANGPT1, ANLN, ANXA9, APH1B, APOD, APOE, AR, AREG, ARID1A, ARNT2, ASPM, ASPN, ATAD2, ATM, ATOSA, ATP10B, AURKA, AURKB, AXIN1, AXIN2, B3GNT3, BAD, BAG1, BAIAP2L1, BAIAP3, BAMBI, BAX, BBC3, BBOX1, BCAS1, BCL11A, BCL2, BCL2A1, BCL2L1, BCL6B, BDNF, BIRC5, BLM, BLVRA, BMP2, BMP4, BMP5, BMP6, BMP7, BMP8A, BMPR1A, BMPR1B, BMPR2, BNC2, BNIP3, BORCS7, BRCA1, BRCA2, BTG2, CA12, CACNA1D, CACNA1H, CACNA2D1, CACNA2D3, CACNG1, CACNG4, CACNG6, CALML5, CAMK2B, CAV1, CBLC, CCL2, CCL21, CCL3L1, CCL4, CCL5, CCL7, CCL8, CCNA1, CCNA2, CCNB1, CCND1, CCND2, CCNE1, CCNE2, CCR1, CCR2, CCR5, CD163, CD19, CD1E, CD24, CD27, CD274, CD276, CD34, CD36, CD44, CD68, CD84, CD8A, CD8B, CDC14A, CDC14B, CDC20, CDC25A, CDC25B, CDC25C, CDC6, CDC7, CDCA5, CDCA7L, CDCA8, CDH1, CDH2, CDH3, CDH5, CDK1, CDK4, CDK6, CDKN1A, CDKN1B, CDKN1C, CDKN2A, CDKN2B, CDKN2C, CDKN2D, CDKN3, CEACAM5, CEACAM6, CENPF, CEP55, CETN2, CFD, CHAD, CHEK2, CHI3L1, CHIT1, CHRNA5, CKB, CKMT1A, CKS1B, CLDN1, CLDN3, CLDN4, CLDN7, CLEC14A, CLEC5A, CMKLR1, CNTFR, COL11A1, COL27A1, COL2A1, COL4A6, COL6A3, COL7A1, COL9A3, COLEC12, COMP, CPA3, CREBBP, CRYAB, CSF3R, CTSW, CXADR, CXCL10, CXCL12, CXCL13, CXCL5, CXCL8, CXCL9, CXCR6, CXXC5, CYBB, CYP4F3, DCN, DDB2, DDR2, DDX39A, DEPDC1, DHRS2, DIPK2B, DKK1, DKK2, DLGAP5, DLL1, DLL3, DLL4, DNAJC12, DPT, DSC2, DTX1, DTX3, DTX4, DUSP4, DUSP6, E2F1, E2F5, ECM2, EDN1, EDNRB, EFNA3, EFNA5, EGF, EGFR, EGLN2, EGLN3, EIF2AK3, EIF3B, EIF4E2, EIF4EBP1, ELF3, ELK3, ELOVL2, EMCN, ENO1, ENPP2, EP300, EPAS1, ERBB2, ERBB4, ERCC1, EREG, ESPL1, ESR1, ETV4, ETV7, EXO1, EYA1, EYA2, EYA4, F3, FAM124B, FANCF, FAP, FBN1, FGF1, FGF10, FGF12, FGF13, FGF18, FGF2, FGF7, FGF9, FGFR2, FGFR3, FGFR4, FGL2, FHL1, FLI1, FLNC, FLRT3, FLT3, FNBP1, FOS, FOSL1, FOXA1, FOXC1, FOXC2, FOXM1, FOXP3, FREM2, FST, FSTL1, FSTL3, FUT3, FXYD3, FZD10, FZD7, FZD8, FZD9, G6PD, GABRP, GADD45A, GADD45B, GADD45G, GAS1, GASK1B, GATA3, GATA4, GDF15, GDF5, GGH, GHR, GJB2, GLI3, GNG4, GNLY, GPC4, GPR160, GPX3, GRB2, GRB7, GREM1, GRIA3, GRIN1, GRIN2A, GSK3B, GTF2H2, GUSB, GZMA, GZMB, GZMH, GZMM, H1-2, H2BC26, H2BC9, H3C10, HAPLN1, HAS1, HBB, HDAC1, HDAC10, HDAC11, HDAC2, HDAC5, HDAC6, HDC, HEG1, HELLS, HEMK1, HES1, HGF, HIF1A, HK2, HLA-A, HLA-B, HLA-C, HLA-DMA, HLA-DMB, HLA-DOB, HLA-DPA1, HLA-DPB1, HLA-DQA1, HLA-DQB1, HLA-DRA, HLA-DRB1, HLA-E, HMGA1, HNF1A, HOXA5, HOXA7, HOXA9, HOXB13, HOXB3, HSPA2, IBSP, ICAM1, ID1, ID2, ID4, IDO1, IFT140, IGF1, IGF1R, IKZF3, IL10RA, IL11RA, IL12RB2, IL13RA1, IL1B, IL1R2, IL1RN, IL20RA, IL20RB, IL22RA2, IL24, IL2RA, IL2RB, IL3RA, IL4R, IL6, IL6R, IL7R, INHBA, INHBB, IRF6, IRX1, ISG15, ISM1, ITGA6, ITGAV, ITGB1, ITGB3, ITGB6, ITPR1, JAG1, JAG2, JAK1, JAK2, JAK3, JAM2, JCAD, JUN, KAT2B, KCNB1, KDR, KIAA0040, KIF11, KIF14, KIF23, KIF2C, KIFC1, KIT, KLRK1, KRT14, KRT17, KRT5, KRT6B, KRT7, LAD1, LAG3, LAMA3, LAMB3, LAMC2, LEF1, LEFTY2, LEMD1, LEP, LEPR, LFNG, LIF, LIFR, LPL, LRP2, LRRC32, LTB, LTBP1, MAD2L1, MAF, MAML2, MAP2K4, MAP3K12, MAPK1, MAPK10, MAPK3, MAPK8IP2, MAPT, MARCO, MCM2, MCM3, MDM2, MED1, MELK, MEOX2, MET, MFNG, MIA, MIS18A, MKI67, MLH1, MLLT3, MLPH, MME, MMP11, MMP14, MMP3, MMP7, MMP9, MMRN2, MRE11, MRPL19, MS4A2, MSR1, MT1G, MTOR, MUC1, MUS81, MYBL2, MYC, MYCN, MYCT1, NASP, NAT1, NCAM1, NCAPH2, NDC80, NDP, NEIL1, NEIL2, NEIL3, NEO1, NETO2, NFATC1, NFKBIZ, NGFR, NKG7, NOD2, NOTCH1, NOTCH2, NOTCH3, NPEPPS, NPR1, NR4A1, NR4A3, NRCAM, NRDE2, NRXN1, NRXN3, NSD1, NSD3, NTRK2, NUDT1, NUF2, NUMBL, NUPR1, OAS3, OAZ1, OCLN, OGN, OLFML2B, ORC6, PALB2, PALMD, PARP1, PARP2, PARP4, PAX5, PAX8, PBX3, PCK1, PCNA, PDCD1, PDCD1LG2, PDE9A, PDGFB, PDGFRA, PDGFRB, PDK4, PECAM1, PFDN2, PGK1, PGR, PHGDH, PIK3CA, PIK3CD, PIK3CG, PIK3R1, PIK3R2, PIK3R3, PIK3R5, PIM1, PIP, PKMYT1, PLA1A, PLA2G2A, PLA2G3, PLA2G4A, PLA2G4F, PLAAT4, PLAT, PLCB1, PLCB4, PLCE1, PLD1, PMS2, POLD1, POLQ, POLR2A, POPDC3, PPARG, PPARGC1A, PPP2CB, PPP2R1A, PPP2R2C, PRC1, PREP, PRF1, PRKAA2, PRKACA, PRKACB, PRKCA, PRKCB, PRKDC, PRKX, PRLR, PROM1, PSAT1, PSMB10, PSMB7, PSMB9, PSMC4, PTCH1, PTEN, PTGDS, PTGER3, PTGS2, PTTG1, PUM1, PYCARD, RAC2, RAC3, RAD51, RAD51C, RAD52, RAD54L, RASAL1, RASGRF1, RASGRF2, RASGRP1, RB1, RBL1, RBL2, RBX1, RELN, RFC4, RNASE2, RNF103, ROBO4, ROCK1, ROCK2, RORA, RORB, RPLP0, RPS6KA5, RPS6KB1, RPS6KB2, RRM2, RUNX3, S100A14, S100A7, S1PR1, SACK1D, SCARA5, SCUBE2, SDHA, SELE, SERBP1, SERPINB5, SERPINH1, SF3A1, SFN, SFRP1, SFRP2, SFRP4, SHC2, SHC4, SHE, SHMT2, SIDT1, SIGIRR, SIX1, SKA3, SKP1, SKP2, SLC2A1, SLC39A6, SLC44A4, SLPI, SMAD1, SMAD3, SMAD4, SMAD5, SMC1B, SMO, SMURF2, SNAI1, SNAI2, SOCS1, SOCS2, SOCS3, SOX10, SOX17, SOX2, SOX9, SP1, SPC25, SPDEF, SPN, SPP1, SPRY1, SPRY2, SPRY4, SRPX, ST6GALNAC2, STAT1, STC1, STK11IP, SUV39H2, SYTL4, TAP1, TAP2, TAPBP, TBC1D10B, TBC1D9, TBP, TBX1, TCEAL1, TCF4, TCF7L1, TEK, TFDP1, TFF1, TFF3, TFRC, TGFB1, TGFB2, TGFB3, TGFBR2, THBS1, THBS2, THBS4, THY1, TIE1, TIGIT, TIMP4, TLE3, TLR4, TLX1, TMEM45B, TMPRSS2, TMPRSS4, TNF, TNFAIP6, TNFSF10, TNKS, TNKS2, TNN, TOP2A, TP53, TPSAB1, TRIP13, TSPAN1, TSPAN7, TTK, TTYH1, TUBA4A, TWIST1, TWIST2, TYK2, TYMP, TYMS, UBB, UBE2C, UBE2T, VCAN, VEGFA, VEGFD, VIM, VIT, WDR77, WEE1, WIF1, WNT10A, WNT11, WNT2, WNT4, WNT5A, WNT5B, WNT6, WNT7B, WRN, WT1, XRCC2, XRCC3, ZBTB16, ZEB1, ZEB2, ZFPM2, ZFYVE9, ZIC2, ZNF205
Column: 13058_2023_1608_MOESM5_ESM.xlsx-Sheet1-Supplementary_Table_S2_GEPs_of_the_59_samples_of_NST_components_and_paired_metaplastic_components
Caption: performed hierarchical clustering and principal component analysis (PCA) to illustrate the relationship among the **5**  Additional file 5. Table S2: GEPs of the 59 samples of NST components and paired metaplastic components

Genes (19): ABCA8, BLVRA, CAV1, CD68, CDKN1B, COLEC12, ENPP2, FOS, GDF5, GPX3, HDAC1, HDAC5, MAPK1, MSR1, NOTCH1, PALB2, PDE9A, PDGFRA, TCF7L1
Column: 13058_2023_1608_MOESM11_ESM.docx-0-GeneName
Caption: to be upregulated in tumors with nodal metastasis (Fig. 7A, B and Additional file **11**)  Additional file 11. Table S8: Genes linked to nodal metastasis (p < 0.05) in the NST components and their functional relation to EMT and stem cells

Genes (111): ACTR3B, ADM, ARID1A, AXIN2, BAX, BBC3, BCL2A1, BDNF, BLM, BMP6, BNIP3, CA12, CACNA1D, CAV1, CCL4, CD24, CD276, CDC25C, CDC7, CDH1, CHAD, CLDN1, CLDN3, CLDN4, CMKLR1, COL11A1, COL2A1, COL6A3, COL7A1, COL9A3, COLEC12, CXADR, DPT, DSC2, EFNA3, EFNA5, ELF3, EPAS1, FANCF, FAP, FBN1, FGFR3, FSTL1, FSTL3, GADD45B, GAS1, GASK1B, GRB7, H1-2, H2BC26, HEG1, HEMK1, HMGA1, IBSP, IL1RN, IL20RA, IL20RB, INHBB, ITGA6, ITGAV, ITGB3, ITGB6, KIAA0040, KRT14, KRT7, MDM2, MIS18A, MME, MMP14, NOD2, PAX8, PDE9A, PECAM1, PIK3CG, PIK3R1, PIK3R3, PIK3R5, PLA2G4F, PLCB1, PMS2, PRKAA2, PRKCA, PRKCB, PRLR, PROM1, PSMB7, RPS6KA5, S100A14, S1PR1, SERPINH1, SFRP2, SLC2A1, SMAD3, SPRY1, SRPX, ST6GALNAC2, SUV39H2, TCF4, TCF7L1, TGFB2, TGFB3, THBS2, TMPRSS2, TNFAIP6, VCAN, VEGFA, VIM, WEE1, XRCC2, ZEB1, ZIC2
Column: 13058_2023_1608_MOESM6_ESM.xlsx-Diff_exprs_genes-Unnamed_1
Caption: (G1–G4) according to their expression patterns across all samples (Fig. 4A and Additional file **6**)  Additional file 6. Table S3: Differences in differentially expressed genes and gene sets between the NST components and paired metaplastic components (see also Fig. 4)

Genes (26): BCL11A, BIRC5, CDC20, CDCA5, CHRNA5, COL9A3, EP300, FGF2, FREM2, HAPLN1, ID4, KIF23, KIF2C, KIFC1, MAML2, MIA, NCAM1, NETO2, ORC6, PRC1, RAD54L, RBX1, SHC4, SOX10, TTYH1, VIM
Column: 13058_2023_1608_MOESM9_ESM.docx-0-Subgroup_M
Caption: restricted our analysis to the 22 NST components with only one type (n = 1**9**)  Additional file 9. Table S6. Gene lists of subgroups M and S

Genes (14): AGR2, ANXA9, BCAS1, CA12, CHAD, CYP4F3, ESR1, IL4R, MME, PYCARD, SLC39A6, SLC44A4, TBC1D9, TMEM45B
Column: 13058_2023_1608_MOESM9_ESM.docx-0-Subgroup_S
Caption: restricted our analysis to the 22 NST components with only one type (n = 1**9**)  Additional file 9. Table S6. Gene lists of subgroups M and S

Paper: PMC9883935
